Gene lists read by software from the paper's tables and supplementary files (Rummagene). Names were converted to human gene symbols, whatever the organism studied; row order is not kept.

Genes (20): CALR, NPM1, SRSF2, ZRSR2, MPL, EZH2, KRAS, DNMT3A, BCOR, SETBP1, TP53, TET2, CBL, STAG2, FLT3, ASXL1, NF1, CUX1, PHF6, GATA2
Column: 41408_2024_1077_MOESM1_ESM.pdf-0-Unnamed_0

Genes (20): SMC3, RAD21, CSF3R, IDH1, CEBPA, ETV6, JAK2, IDH2, MYD88, CBLB, PTPN11, KIT, SF3B1, NRAS, WT1, U2AF1, RUNX1, BRAF, IKZF1, BCORL1
Column: 41408_2024_1077_MOESM1_ESM.pdf-0-Unnamed_1

Genes (16): CDKN2A, PDGFRA, GNAS, RB1, STAT5B, DDX41, HRAS, PTEN, GATA1, KDM6A, FBXW7, NOTCH1, ATRX, SMC1A, STAT3, ABL1
Column: 41408_2024_1077_MOESM1_ESM.pdf-0-Unnamed_2

Paper: PMC11189545
